Paper: PMC7689034
Gene lists read by software from the paper's tables and supplementary files (Rummagene). Names were converted to human gene symbols, whatever the organism studied; row order is not kept.

Column: fimmu-11-561142.nxml--Gene
Caption: not yet been the target of association studies involving malaria susceptibility or resistance ( **Table 2**)  Variations of FCGR genes uninvestigated in malaria association studyFCGR1Ars12078005rs1050208FCGR2Brs3219018FCGR2CG → A (donor slicing site of intron7)G → C (acceptor splice site of intron 7)FCGR3AFCGR3B
Genes (5): FCGR1A, FCGR2C, FCGR2B, FCGR3A, FCGR3B
